Paper: PMC3857574
Gene lists read by software from the paper's tables and supplementary files (Rummagene). Names were converted to human gene symbols, whatever the organism studied; row order is not kept.

Column: srep03460-s6.doc-0-Protein_Names
Caption: Supplementary InformationSupporting Information
Genes (35): ANP32B, CANX, CBX5, CTNNA1, DEK, HDAC1, HDAC2, HDAC3, HDGF, HMGA1, HMGN1, HNRNPC, HSP90AA1, HSP90AB1, IGF2R, LEF1, LIG1, M6PR, MCM2, MDC1, MRE11, MYH10, MYH9, PDAP1, PDIA6, PML, PPP1R2, PSMA3, RAD9A, SMC3, SPTAN1, SSB, TOP2A, USP7, YY1

Column: srep03460-s6.doc-1-Protein_name
Caption: Supplementary InformationSupporting Information
Genes (26): ABCF1, APEX1, BTF3, C1QBP, CBX1, DDX54, DHPS, EXOSC9, HIRIP3, KIF1C, MAP1B, NAP1L4, NELFE, NPM1, NUCKS1, NUCLEOLIN, PDCD4, PRPF3, PSIP1, RIOK1, SEC63, SIRT1, SRPK1, SSRP1, SURF6, WAS

Column: srep03460-s3.xls-Collected_Known_CK2_substrates-Substrate
Caption: Supplementary InformationSupplementary Table S3
Genes (213): ABCA1, ABCC1, ABCF1, ACE, AHSG, AIP, AMPH, ANP32A, ANP32B, AQP4, ARC, ARNT, ARRB2, ASCL1, ATXN3, BAD, BMAL1, BRCA1, C1R, CABS1, CACNA1C, CACNA1S, CADPS, CALD1, CANX, CAPZA1, CARD9, CAV1, CAV2, CBX1, CBX5, CCNH, CD5, CDH1, CDK1, CFTR, CLTB, COL17A1, CPLX1, CPLX2, CPT1A, CREB1, CTCF, CTDP1, CTNNA1, CTNNB1, CUX1, DDHD1, DDIT3, DEK, DMBT1, DNAJC1, EGR1, ERCC3, ESR1, EXOSC9, FAF1, FGA, FKBP4, FMR1, FURIN, GADD45GIP1, GAP43, GGA1, GMFB, GMNN, GRIN2B, GYS1, HDAC1, HDAC2, HDAC3, HDGF, HES6, HHEX, HMGA1, HMGA2, HMGN1, HOXB6, HOXB7, HSF1, HSP90AA1, HSP90AB1, HSPH1, IFI16, IGF2R, IGFBP3, IL16, IP6K2, IRS1, ITCH, KIR3DL1, KLF1, L1CAM, LDLR, LEF1, LIG1, M6PR, MAPK9, MAX, MAZ, MCM2, MDC1, MDM2, MEF2A, MEF2C, MME, MRE11, MYH10, MYH13, MYH2, MYH9, NCAPH, NCF1, NCOR2, NEFL, NFATC1, NKX2-5, NKX3-1, NPHP1, NUCLEOLIN, OAZ2, PACS1, PAM, PAX3, PDAP1, PDCD5, PDIA6, PDX1, PEA15, PIAS1, PIK3R1, PIN4, PIP4K2A, PLD1, PML, POLR2F, PPP1R1B, PPP1R2, PPP1R8, PRPF3, PSEN2, PSMA3, PTEN, PTMA, PTPRC, RAD1, RFC1, RGS19, RIGI, RNF7, RNPS1, RPS5, RPS6KA4, RPS6KA5, RRAD, S100B, SAT1, SCN2A, SEC63, SERPINF1, SHOX, SIRT1, SLBP, SLC18A2, SLC28A2, SLC3A2, SLC9A3, SLC9A5, SLITRK1, SLK, SMC3, SNCA, SP1, SPI1, SPTAN1, SPTBN1, SRF, SRPK1, SSB, SSRP1, STAT1, STC2, STIP1, STX1A, STX1B, SYT1, TCF4, TELO2, TERF1, TFPI, TLE1, TNFAIP1, TNNT3, TOP1, TOP2A, TRHR, TRIM24, TSPY1, TUBB3, TWIST1, TYMS, UBE2R2, USP7, VAMP4, VDR, VHL, VTN, WAS, WASF2, WASL, XRCC1, XRCC4, YY1

Column: srep03460-s3.xls-Collected_Known_CK2_substrates-Gene_Symbol
Caption: Supplementary InformationSupplementary Table S3
Genes (206): ABCA1, ABCC1, ABCF1, ACE, AIP, AKT1, AMPH, ANP32A, ANP32B, APOE, ARNT, ARRB2, ATF1, ATXN3, BCAM, BIK, BIRC5, BRCA1, C1R, CALM1, CANX, CAPZA1, CARD9, CASP2, CASQ2, CAV2, CBX1, CBX5, CCNH, CD5, CDC25B, CDC25C, CDC27, CDC34, CDC37, CDH1, CDK1, CDKN1B, CFTR, CLIP1, COL17A1, CORO1C, CREB1, CSNK2A1, CSNK2B, CTDP1, CTNNA1, CTNNB1, DAXX, DDIT3, DEK, EEF1D, EGR1, EIF2S2, EIF4EBP1, EIF5, ERCC3, ESR1, EXOSC9, F5, FAF1, FGA, FKBP4, FMR1, FOSB, FURIN, GADD45GIP1, GGA1, GMFB, GMNN, GPI, HCLS1, HDAC1, HDAC2, HDAC3, HDGF, HES6, HHEX, HMGA1, HMGN1, HNRNPA1, HNRNPC, HOXB7, HSF1, HSP90AA1, HSP90AB1, IFI16, IGF2R, IGFBP3, IL16, IP6K2, JUN, KIR3DL1, L1CAM, LEF1, LIG1, MAPK9, MAPT, MAX, MAZ, MCM2, MDC1, MDM2, MEF2A, MME, MRE11, MYB, MYBL1, MYBL2, MYC, MYCN, MYF5, MYH10, MYH2, MYH9, MYL12B, NCAPH, NCF1, NCOA2, NCOR2, NFATC1, NFKBIA, NFKBIB, NKX3-1, NPHP1, NR1H3, PACS1, PAX3, PDAP1, PDCD5, PDCL, PDIA6, PGR, PIAS1, PIK3R1, PIN4, PIP4K2A, PKD2, PLD1, PML, PPP1R2, PRPF3, PSEN2, PTEN, PTGES3, RAD1, RAD51, RAD9A, RANGAP1, RELA, RGS19, RIGI, RNF7, RNPS1, RPS6KA4, RPS6KA5, RRAD, RRN3, SAT1, SEC63, SERPINF1, SHOX, SIRT1, SLBP, SLC3A2, SLC9A5, SLITRK1, SLK, SMC3, SNAI1, SNCA, SPTAN1, SPTBN1, SRF, SRPK1, SSB, SSRP1, STARD10, STAT1, STC2, STX1A, TARDBP, TCF4, TELO2, TERF1, TFAP2A, TFPI, TLE1, TNFAIP1, TOP1, TOP2A, TP53, TSPY1, TWIST1, TYMS, UBE2R2, USP7, VDR, VHL, VTN, WAS, WASF2, WEE1, XRCC1, XRCC4, YY1

Column: srep03460-s5.xls-Splicesome_Database-Gene_Symbol
Caption: Supplementary InformationSupplementary Table S7
Genes (132): AQR, BCAS2, BUD13, BUD31, C9orf78, CACTIN, CCAR1, CCDC12, CD2BP2, CDC40, CDC5L, CDK10, CHERP, CRNKL1, CTNNBL1, CWC15, CWC22, CWC25, CWC27, DDX23, DDX41, DDX46, DHX15, DHX16, DHX35, DHX8, EFTUD2, EIF4A3, ESS2, FAM32A, FAM50A, FRA10AC1, GPATCH1, GPKOW, HNRNPA1, HNRNPAB, HNRNPC, HSPA8, HTATSF1, IK, ISY1, LENG1, LSM2, LSM3, LSM4, LSM5, LSM6, LSM7, MAGOH, MFAP1, NAA38, NOSIP, PHF5A, PLRG1, PPIE, PPIG, PPIH, PPIL1, PPIL2, PPIL3, PPIL4, PPWD1, PQBP1, PRCC, PRPF18, PRPF19, PRPF3, PRPF31, PRPF38A, PRPF4, PRPF40A, PRPF6, PRPF8, PUF60, RBM10, RBM17, RBM22, RBM25, RBM5, RBM8A, RBMX2, RNF113A, SAP18, SART1, SDE2, SF1, SF3A1, SF3A2, SF3A3, SF3B1, SF3B2, SF3B3, SF3B4, SF3B5, SF3B6, SLU7, SMNDC1, SMU1, SNIP1, SNRNP200, SNRNP40, SNRNP70, SNRPA, SNRPA1, SNRPB, SNRPB2, SNRPC, SNRPD1, SNRPD2, SNRPD3, SNRPE, SNRPF, SNRPG, SNU13, SNW1, SRRM2, STEEP1, SUGP1, SYF2, TFIP11, THRAP3, TXNL4A, U2AF1, U2AF2, U2SURP, USP39, WBP11, WBP4, WDR83, XAB2, ZMAT2, ZNF830

Column: srep03460-s5.xls-Splicesome_Database-Ensemble_Gene_ID
Caption: Supplementary InformationSupplementary Table S7
Genes (130): AQR, BCAS2, BUD13, BUD31, C9orf78, CACTIN, CCAR1, CCDC12, CD2BP2, CDC40, CDC5L, CDK10, CHERP, CRNKL1, CTNNBL1, CWC15, CWC22, CWC27, DDX23, DDX41, DDX46, DHX15, DHX16, DHX35, DHX8, EFTUD2, EIF4A3, ESS2, FAM32A, FAM50A, FRA10AC1, GPATCH1, GPKOW, HNRNPA1, HNRNPAB, HNRNPC, HSPA8, HTATSF1, IK, ISY1, LENG1, LSM2, LSM3, LSM4, LSM5, LSM6, LSM7, LSM8, MAGOH, MFAP1, NOSIP, PHF5A, PLRG1, PPIE, PPIG, PPIH, PPIL1, PPIL2, PPIL3, PPIL4, PPWD1, PQBP1, PRCC, PRPF18, PRPF19, PRPF3, PRPF31, PRPF38A, PRPF4, PRPF40A, PRPF6, PRPF8, PUF60, RBM10, RBM17, RBM22, RBM25, RBM5, RBMX2, RNF113A, SAP18, SART1, SDE2, SF1, SF3A1, SF3A2, SF3A3, SF3B1, SF3B2, SF3B3, SF3B4, SF3B5, SF3B6, SLU7, SMNDC1, SMU1, SNIP1, SNRNP200, SNRNP40, SNRNP70, SNRPA, SNRPA1, SNRPB, SNRPB2, SNRPC, SNRPD1, SNRPD2, SNRPD3, SNRPE, SNRPF, SNRPG, SNU13, SNW1, SRRM2, STEEP1, SUGP1, SYF2, TFIP11, THRAP3, TXNL4A, U2AF1, U2AF2, U2SURP, USP39, WBP11, WBP4, WDR83, XAB2, ZMAT2, ZNF830
